Gene lists read by software from the paper's tables and supplementary files (Rummagene). Names were converted to human gene symbols, whatever the organism studied; row order is not kept.

Genes (1245): A2ML1, ABAT, ABCA10, ABCA13, ABCA3, ABCA7, ABCA8, ABCB1, ACAP1, ACE, ACOT2, ACSM2A, ACSM5, ACTL9, ACVR2B, ADAM21, ADAM29, ADAMTS14, ADAMTS17, ADAMTS4, ADAMTSL1, ADCY10, ADGB, ADGRD1, ADGRE1, ADGRE5, ADGRF3, ADGRF4, ADGRG6, ADGRL3, ADNP2, ADRA1A, AEBP1, AFP, AGFG1, AGO1, AGRN, AGT, AGTR1, AHNAK2, AIP, AK5, AKAP6, AKR1A1, AKR1B10, AKR1C1, AKR1C4, AKR1E2, AKR7A3, ALAS1, ALDH3B1, ALDH3B2, ALOX12, ALPK1, ALPK2, AMACR, AMY2A, ANK2, ANKLE1, ANKRD13B, ANKRD33, ANKRD34B, ANKRD36, ANO1, ANO2, ANO8, ANO9, ANXA10, AOC1, AP1M2, APBA3, APBB3, APOBEC3D, APOBR, APOH, ARHGAP29, ARHGAP42, ARHGAP45, ARHGAP8, ARHGEF10, ARHGEF10L, ARHGEF16, ARHGEF18, ARHGEF25, ARHGEF28, ARHGEF38, ARID3A, ARL11, ARMC3, ARSG, ARVCF, ASB1, ASB16, ASMTL, ASS1, ATAD3B, ATF6, ATG10, ATL2, ATP10B, ATP12A, ATP13A4, ATP1A4, ATP2B4, ATP4A, ATP5PB, ATP6AP1, ATP6V0A4, ATP8B2, ATRNL1, AURKB, AVL9, AXL, BACE1, BAIAP2L1, BANK1, BCAR1, BCL2L13, BCL9L, BDKRB2, BLTP3A, BMP2, BMP4, BRCA2, BRSK2, BST1, BTBD2, BTF3, BTN3A1, BTNL8, BTNL9, BUD13, C11orf96, C14orf180, C14orf39, C15orf40, C1QTNF9B, C22orf31, C22orf42, C2orf80, C4orf17, C4orf33, C6orf132, C6orf15, C8G, CABP7, CACNA1H, CAD, CAMK1G, CAND2, CAPN10, CAPN12, CAPN15, CAPN9, CARMIL1, CATSPERH, CCDC106, CCDC136, CCDC144A, CCDC154, CCDC160, CCDC27, CCDC40, CCDC57, CCDC66, CCDC71, CCDC78, CD109, CD163L1, CD1E, CD207, CD300A, CD300LF, CD5, CDC16, CDC7, CDH12, CDH13, CDH2, CDHR1, CDK10, CDKN2AIP, CELSR1, CEP131, CEP164, CEP250, CEP295, CEP55, CEP68, CEP83, CEP97, CERS5, CES1, CES5A, CFAP44, CFAP53, CFAP54, CFAP74, CFB, CFHR1, CGN, CHD5, CHD8, CHL1, CHRFAM7A, CHRND, CHTF18, CIITA, CIMAP1D, CIMIP1, CLCA2, CLCN1, CLCNKB, CLEC12B, CLIP4, CMPK2, CMYA5, CNGB1, CNTN4, CNTNAP4, COASY, COBLL1, COG1, COL10A1, COL18A1, COL4A3, COL6A5, COPA, COQ5, COX10, CPA3, CPA5, CPAMD8, CPN2, CPO, CPS1, CPZ, CR1, CR1L, CRACD, CREB3L2, CROCC2, CRYGB, CSAG1, CSF2RB, CSF3R, CST5, CT47B1, CTBP2, CUBN, CUX1, CWF19L1, CX3CR1, CYBA, CYP11B2, CYP1B1, CYP21A2, CYP26B1, CYP2A13, CYP2A6, CYP2A7, CYP2D6, CYP2E1, CYP2F1, CYP4F11, DAAM1, DBH, DCHS2, DCP2, DDHD2, DDX1, DDX43, DDX60L, DEF8, DEFB108B, DGKZ, DHCR7, DLC1, DLEC1, DMBT1, DMKN, DMTF1, DNAAF8, DNAH1, DNAH10, DNAH11, DNAH9, DNAJC5G, DNALI1, DNHD1, DNPEP, DOCK1, DOCK2, DOCK5, DOK6, DOK7, DOP1B, DPF3, DPP6, DRC2, DRC4, DSG2, DSP, DSPP, DSTYK, DTX1, DTX2, DUOX1, DUOX2, DUS2, DYNC2H1, DYNC2I1, E4F1, EBLN1, EBLN2, ECHDC3, EEF1D, EEF2K, EGF, EHHADH, EHMT1, EIF2AK4, ELAPOR1, EMC1, EMILIN1, EML6, ENGASE, ENPP3, ENTPD8, EP400, EPHA1, EPHA8, EPHB3, EPHX1, EPM2A, EPX, ERBB4, ERLEC1, ERMARD, ERVV-2, ESPNL, ETS2, EVC, EVPL, EXOC3L4, EXPH5, FAABTP, FAHD2A, FAHD2B, FAM111A, FAM120B, FAM149A, FAM153A, FAM161A, FAM178B, FAM184B, FAM187B, FAM20A, FAM20C, FAT1, FAT2, FAT3, FBLN1, FBLN2, FBXO24, FCGR2A, FCHO1, FCRL5, FGD3, FGD5, FGF9, FGFBP2, FILIP1, FLG, FLNB, FMN1, FMO2, FOLR1, FOXJ3, FRAS1, FRMD4B, FRMD6, FRS3, FRY, FSIP1, FSIP2, FUT2, FXYD5, GARIN4, GASK1A, GCOM1, GGA3, GIMAP2, GLB1, GLI2, GLIS3, GM2A, GOLGA6L2, GOLGA8K, GOLGA8T, GON4L, GPATCH1, GPC1, GPR137C, GPR146, GPR15, GPR152, GPR158, GPR85, GPRIN2, GPRIN3, GRHPR, GRID2, GRIK3, GRIN2D, GRXCR1, GTF2H3, GUCA1C, GUCA2B, GUSB, GYG2, GZMM, H1-1, H2BC1, H6PD, HACL2, HAVCR1, HCN3, HCRTR1, HEATR1, HEG1, HEPH, HEXD, HHIPL2, HHLA1, HIF3A, HINFP, HIP1R, HIVEP1, HIVEP2, HIVEP3, HK2, HLA-DPA1, HLA-DQA1, HLA-DQB1, HLA-DRA, HLA-DRB5, HMCN1, HNRNPUL1, HP, HPS1, HPS3, HRC, HRH4, HRNR, HSD17B4, HTR3E, HVCN1, IER5, IFI30, IFI44L, IFNL2, IFNL4, IFT81, IGDCC3, IGF2R, IGFN1, IGHMBP2, IGSF10, IGSF22, IGSF3, IL10RA, IL13, IL16, IL17RC, IL17RE, IL20RA, INF2, INPP5B, INTU, INVS, IQCN, IRAK1BP1, ITGA8, ITGAV, ITIH1, ITIH4, ITPR3, ITPRID1, ITPRIPL1, IVL, JAK2, JAKMIP3, JAML, KANK4, KANSL1, KAT8, KCNA7, KCNAB2, KCNG4, KCNH8, KCNJ6, KCNV2, KDM4E, KIAA1217, KIAA1614, KIF16B, KIF1C, KIF23, KIF26A, KIF26B, KIF4A, KIF6, KIF7, KIFC2, KIR2DL1, KLHDC7B, KLHL24, KLK1, KLK10, KLK3, KLRC3, KMT2B, KRABD3, KRI1, KRT28, KRT36, KRT40, KRT6C, KRT7, KRT79, KRT84, KRTAP10-10, KRTAP10-11, KRTAP10-6, KRTAP4-12, KRTAP4-16, KRTAP9-4, LAMA5, LAMC3, LANCL2, LAYN, LCE1D, LCE1E, LCE2A, LDLRAD3, LDLRAP1, LEPR, LGALS9, LHPP, LILRA1, LILRA4, LILRA6, LILRB1, LILRB2, LILRB3, LILRB4, LLGL1, LMAN2, LOC400499, LONRF3, LORICRIN, LOXL3, LPA, LPCAT1, LPP, LRCH1, LRRC27, LRRC37A, LRRFIP1, LRRK1, LRRN1, LRSAM1, LTBP1, LZTS2, MAB21L4, MAGEA4, MAGEA8, MAGEB16, MAGED2, MAK16, MAN2A2, MAP1S, MASP2, MAST1, MAST2, MC1R, MCCC2, MCHR1, MEAK7, MED13, MEFV, MERTK, METRNL, METTL25, METTL8, MFSD6, MGA, MGAT1, MICALL2, MINDY4, MIOS, MME, MMEL1, MNDA, MOB2, MOCOS, MORN1, MOV10L1, MPND, MRGPRX3, MRGPRX4, MROH2B, MROH6, MROH7, MRPL22, MRPL3, MRPS31, MS4A4A, MSGN1, MSH3, MSH6, MTARC1, MTCL1, MTHFD2L, MTMR7, MTR, MTRF1L, MTUS1, MUC12, MUC16, MUC17, MUC2, MUC21, MUC22, MUC4, MUC5B, MUC6, MX1, MXRA5, MYBPC1, MYG1, MYH14, MYH8, MYO1C, MYO1H, MYO5C, MYO9B, MYZAP, NACA, NACAD, NAPEPLD, NAT10, NAT8, NAT9, NAXE, NBPF1, NBR1, NCKAP5, NDRG4, NEB, NEBL, NECTIN2, NEIL2, NEIL3, NET1, NF1, NFYC, NIBAN1, NID1, NIN, NLRC5, NLRP13, NME4, NMI, NOA1, NOL11, NOP14, NOP53, NOP58, NPC1, NPIPA7, NPIPB6, NQO2, NRAP, NRP1, NT5E, NTNG2, NUDT22, NUP153, NUP62, NUTM2E, OAF, OBSCN, ODF2, OGFOD3, OGFR, OMD, OR10AD1, OR10D3, OR10G4, OR10P1, OR14I1, OR1E2, OR1M1, OR1Q1, OR2A14, OR2AG2, OR2C1, OR2F1, OR2J2, OR2L3, OR2M3, OR2T12, OR2T3, OR2T33, OR2T34, OR2T8, OR2V2, OR4C46, OR4D10, OR4E2, OR4L1, OR4Q3, OR4S1, OR52B6, OR52D1, OR52H1, OR52L1, OR52W1, OR5B12, OR5F1, OR5J2, OR6B2, OR6J1, OR6P1, OR6T1, OR7G3, OR8U1, OR9A2, OSGIN1, OSTF1, OVGP1, P2RX6, PABPC1L, PALM2AKAP2, PAPLN, PARP1, PARP10, PARP15, PARP3, PARP4, PAX7, PCCA, PCDH12, PCDHA10, PCDHA11, PCDHA12, PCDHA8, PCDHA9, PCDHB10, PCDHB15, PCDHB5, PCDHGB1, PCK1, PCM1, PCNT, PCNX3, PDCD6IP, PDE2A, PDLIM2, PDLIM5, PDS5A, PDZD2, PER3, PERM1, PEX14, PEX2, PFKM, PFKP, PGGHG, PGLS, PHC1, PHF11, PIAS4, PIEZO1, PIF1, PIGQ, PIK3CG, PITRM1, PIWIL3, PIWIL4, PKD1L2, PKDREJ, PKHD1L1, PLBD1, PLCB1, PLCB3, PLCB4, PLCE1, PLCH1, PLD1, PLEC, PLEKHB1, PLEKHG4B, PLEKHH1, PLIN4, PLIN5, PLOD1, PLPBP, PLXNA1, PLXNA3, PLXNA4, PLXNC1, PLXND1, PNPLA5, PNPLA7, PODXL2, POGK, POLRMT, POSTN, POTEC, POTED, POTEG, POTEH, POTEI, POTEM, POU2F3, PPFIA1, PPM1J, PPP1R26, PPP1R3G, PRAMEF1, PRAMEF2, PRAMEF4, PRAP1, PRDM15, PRDM2, PRELID1, PREX2, PRIMPOL, PRKCZ, PRKD2, PRKX, PRMT2IP, PRODH, PROSER1, PROZ, PRR35, PRR36, PRR5-ARHGAP8, PRUNE2, PSAPL1, PSG11, PSG2, PSG3, PSG5, PSG6, PSMB9, PSMD13, PTER, PTPN13, PTPN22, PTPN23, PTPRB, PTPRG, PTPRH, PTPRK, PTPRS, PVRIG, PWP2, PYDC2, PYROXD2, QPRT, QRFPR, QRICH2, QSOX1, R3HCC1, R3HCC1L, R3HDM4, R3HDML, RAB17, RABEPK, RAD23B, RAG1, RANBP2, RARRES1, RASGRP3, RASGRP4, RAVER1, RBBP6, RBMXL3, RECK, REST, RET, RFPL3, RFX8, RGL3, RGL4, RGS11, RGS12, RGS3, RGSL1, RHBDD2, RIF1, RIMS1, RIN3, RIPK1, RIPOR3, RNF17, RNF213, RNF32, RNF40, RNF5, RPGRIP1, RPS24, RPTOR, RREB1, RRP1B, RSPO2, RTP4, RUFY4, RYR1, RYR3, SAA2, SAA4, SACK1B, SACK1H, SACM1L, SALL3, SBK2, SBSPON, SCAMP5, SCARB1, SCFD2, SCGB1C1, SCN5A, SCN9A, SCUBE1, SDCBP2, SDHAF4, SDK1, SDR9C7, SEC16A, SEC24B, SENP6, SERPINB11, SERPINB3, SERPINB4, SERPINB8, SETBP1, SEZ6, SF3B3, SFTPA1, SFTPD, SGPP2, SH3BP4, SH3BP5, SH3TC1, SHKBP1, SHROOM2, SIGLEC12, SIGLEC5, SIRPA, SIRPG, SIRT6, SLC10A2, SLC14A1, SLC15A2, SLC16A13, SLC16A6, SLC16A8, SLC17A9, SLC1A7, SLC22A12, SLC22A24, SLC25A26, SLC25A48, SLC28A1, SLC2A9, SLC34A2, SLC35E4, SLC39A4, SLC40A1, SLC44A2, SLC44A4, SLC45A1, SLC45A4, SLC46A3, SLC4A2, SLC5A12, SLC5A3, SLC6A11, SLC6A19, SLC6A5, SLC8A3, SLC9A3, SLIT3, SMCHD1, SMCO2, SMCO3, SMG7, SMG8, SMIM28, SMOX, SNTG2, SNX27, SNX29, SOCS5, SON, SORBS2, SP110, SP140L, SPANXD, SPANXN3, SPATA31D1, SPEG, SPINT1, SPMIP7, SPMIP8, SPPL2C, SPRN, SPRTN, SPTAN1, SPTBN2, SPTLC3, SRD5A1, SSBP4, SSTR5, SSX2IP, ST14, ST6GALNAC1, STAP1, STK32C, STPG1, STRC, STX1A, SUCO, SUN1, SWAP70, SWT1, SYNE1, SYNE2, SYNJ1, SYNM, SYT1, SYTL3, TACC3, TAF1B, TANC1, TAOK2, TAS2R9, TATDN2, TBC1D10C, TBC1D2, TBC1D26, TBC1D31, TBC1D32, TBC1D9B, TBX1, TCERG1, TCOF1, TECTA, TEK, TEKT2, TELO2, TEN1, TENM3, TENT5D, TEX101, TGFBRAP1, TGIF1, THAP3, THBS1, THEM5, THOC5, THSD7B, THTPA, TIE1, TLK2, TMCO4, TMED3, TMEM132C, TMEM161B, TMEM165, TMEM176A, TMEM198, TMEM221, TMEM233, TMEM25, TMEM259, TMEM26, TMEM270, TMEM43, TMEM63C, TMEM94, TMTC4, TNFRSF10D, TNFRSF17, TNFRSF19, TNFRSF6B, TNKS, TNR, TNS1, TOGARAM2, TPM1, TRAF5, TRAPPC11, TRAPPC8, TRHDE, TRIM29, TRIM37, TRIM50, TRIM64C, TRIM73, TRIM74, TRIOBP, TRIP4, TRMO, TRMT9B, TRNT1, TRPM1, TRPM2, TSC22D1, TSPO, TSPYL2, TSSK2, TTC23L, TTC27, TTN, TTYH2, TUB, TUBA3D, TUBA3E, TUBA8, TUBD1, TUBGCP6, TULP3, TULP4, TXNDC2, TYW1, UBASH3B, UBD, UBR4, UGT1A1, UGT1A4, UGT2B11, UGT2B7, UGT8, UNC45A, UNC5B, UNC5C, UNK, USF3, USP34, USP37, USP40, UVSSA, VAMP8, VASN, VCX2, VDR, VN1R2, VNN2, VPS11, VRK1, WDR11, WDR19, WDR25, WDR27, WDR38, WDR43, WDR81, WDR90, WFDC3, WFS1, WHRN, WNK1, WSCD1, WWC1, WWP2, XAGE5, XCL1, XRRA1, ZBED4, ZBTB35, ZBTB37, ZBTB47, ZBTB7B, ZC3H12C, ZFAT, ZFHX3, ZFHX4, ZFP2, ZFYVE28, ZKSCAN2, ZNF12, ZNF157, ZNF189, ZNF202, ZNF214, ZNF224, ZNF28, ZNF285, ZNF423, ZNF440, ZNF442, ZNF460, ZNF469, ZNF479, ZNF480, ZNF527, ZNF534, ZNF544, ZNF554, ZNF557, ZNF561, ZNF567, ZNF568, ZNF592, ZNF598, ZNF600, ZNF628, ZNF701, ZNF71, ZNF717, ZNF737, ZNF749, ZNF76, ZNF765, ZNF775, ZNF79, ZNF799, ZNF804A, ZNF808, ZNF85, ZNF850, ZNF852, ZNF860, ZNF99, ZSCAN20, ZSCAN4, ZSCAN5C, ZWINT, ZZEF1
Column: NIHMS1587522-supplement-SuppTable8.xlsx-gnomAD_model_NG-Unnamed_3
Caption: (MNVs), a newly emerging category of sequence variants associated with disease9,10 (also see: https://www.biorxiv.org/content/10.1101/573378v1) (**Supplementary Table 8**)

Genes (579): AADACL3, ABCA12, ABCB7, ABCC11, ABHD15, ABHD16A, ACAN, ACSF3, ACSM2B, ACTR3C, ADAM21, ADAMTS7, ADCY3, ADGRA1, ADGRE1, ADGRF5, ADHFE1, AGMO, AHNAK2, AHSG, AIPL1, AIRE, AKAP13, AKAP3, ALDH1L1, ALPK1, ALX4, ANKS1B, APBA2, APLP1, APOBEC3F, APOBR, APOL1, APPL2, ARAP1, ARFGAP3, ARHGAP25, ARHGEF7, ARSG, ASMTL, ASPRV1, ASPSCR1, ASRGL1, ASTN2, ATP1B4, ATP4B, B4GALNT2, BAG3, BDP1, BFSP1, BRME1, BSN, BTN2A1, C10orf90, C11orf68, C1QTNF1, C1orf167, C22orf23, C7orf57, CABIN1, CACHD1, CACTIN, CALHM1, CAMKV, CARD11, CCDC110, CCDC183, CCDC71, CCDC88B, CCDC9, CCNJL, CCT5, CDCP1, CDH1, CDHR2, CEP55, CERS3, CHAT, CILK1, CIROZ, CLCNKB, CLEC18A, CLOCK, CNOT4, COG3, COG8, COL1A1, COL22A1, COL28A1, COL4A3, COL6A1, COL6A2, COLEC12, COPE, CPAMD8, CSF1R, CSPG4, CST3, CSTL1, CTAGE9, CTNNA2, CUBN, CUL7, CYP4F3, CYP4V2, DAPK1, DCAF6, DCHS1, DDX51, DENND1A, DENND2A, DENND6B, DHRS3, DIDO1, DLG5, DLK2, DMBT1, DNAAF5, DNAH3, DNASE2, DNHD1, DNMBP, DNMT1, DOCK6, DOCK9, DPPA4, DVL1, DZIP1L, E2F4, ECHDC3, EFCAB12, EFEMP2, EFHB, EGFLAM, ENPP7, EPHA3, EPS8L3, ERCC4, ESPL1, ESPNL, ESR1, EVC2, EVPL, FAAH2, FAM47B, FAM53A, FAT1, FAXC, FBN3, FBXO34, FBXO40, FBXW10B, FCN2, FHOD1, FLG, FLNB, FLNC, FOXD4L5, FOXD4L6, FRMD4B, FRMPD2, FRYL, FSD1, FSIP2, FTHL17, FUT5, GABRA5, GAK, GATA5, GATD3, GDF9, GDPGP1, GLT6D1, GLTPD2, GMPPB, GNPTAB, GOLGA3, GOLGA6C, GOLGA6D, GOLGA6L1, GOLGA8M, GOLGA8O, GOLGB1, GPAA1, GPLD1, GPR157, GPRIN2, GRIN3A, GRIN3B, GRK4, GSTM5, HAL, HAUS3, HCN4, HERC2, HERC6, HIVEP3, HKDC1, HLA-C, HLA-DPA1, HLA-DRB5, HLTF, HPD, HRNR, HSD17B11, HSD3B7, HSPA4L, HSPG2, HYLS1, HYOU1, ICAM3, IGDCC4, IGSF10, IGSF3, IL12RB1, IL40, IL9R, INTS11, IQCH, IQCN, IQGAP3, IQSEC3, IRS1, ITGAE, ITPR2, IVL, KAT6B, KCNA5, KCNH6, KDF1, KDM2B, KIF18B, KIR2DL1, KLK14, KLRC1, KRT28, KRT32, KRT4, KRT83, KRTAP1-4, KRTAP10-1, KRTAP10-2, KRTAP10-3, KRTAP10-6, KRTAP5-10, KRTAP5-5, LAMA1, LAMB4, LAMC1, LGALS14, LILRA4, LILRB3, LMF2, LMX1B, LRIT1, LRP2, LRRC15, LRRC18, LRRC32, LRRC74A, LRRC8E, LRRK2, LYAR, MAP3K6, MBD3L1, MBOAT7, MCAM, MCM7, MCUR1, MDN1, MEF2D, MELTF, MIA2, MIB2, MICA, MIPEP, MNT, MOB3A, MOCOS, MORC2, MPDZ, MPP2, MRGPRX1, MRGPRX3, MRGPRX4, MRO, MROH2B, MROH6, MTMR4, MTNAP1, MUC16, MUC17, MUC19, MUC2, MUC4, MUC5B, MX1, MYEOV, MYH3, MYLK, MYO18B, MYO1B, MYO1C, MYO9B, NACAD, NAGPA, NAT9, NBPF14, NCAPD2, NCEH1, NFRKB, NFXL1, NGB, NHLRC2, NIPA1, NOA1, NOC2L, NOS2, NOTCH3, NOTCH4, NPIPB15, NUTM2B, OBP2A, OR10G7, OR10H1, OR10H5, OR10Q1, OR11H6, OR13C5, OR13J1, OR1B1, OR2AG2, OR2T12, OR2T27, OR2T29, OR2T33, OR4E2, OR56A1, OR56A3, OR5K1, OR6B3, OR6N1, OR7A5, OR8S1, OVCH2, PABIR3, PADI4, PALLD, PALM2AKAP2, PARVB, PASK, PCBP4, PCDH15, PCDH18, PCDHA1, PCDHA11, PCDHA13, PCDHB16, PCDHB5, PCK1, PCNT, PDGFRB, PER1, PER3, PERM1, PEX10, PFAS, PIEZO1, PIGQ, PIGZ, PIKFYVE, PITRM1, PLAU, PLCD1, PLEC, PLEKHA1, PLPP7, PLPPR3, PLXNA2, PLXNA4, PLXNB3, PLXND1, POM121C, PPARGC1A, PPP1R26, PRAMEF10, PRAMEF13, PRAMEF26, PREX1, PRKCD, PRKCSH, PRR5, PRRT2, PSAPL1, PSG4, PSG8, PTCH1, PTPRF, PTPRK, PYCR1, PYGB, QRICH2, QSOX2, RAB35, RAB3IL1, RABGGTA, RAD9A, RAPH1, RARRES1, RECQL5, REG3G, RERG, RFC1, RHOD, RHPN1, RIPOR1, RNASEH2A, RNPEP, RPAP1, RPS10, RPS10-NUDT3, RPS6KA2, RPUSD4, RRP1, RSAD1, RUNDC1, RWDD3, RXFP4, SAMD11, SAXO2, SCN5A, SCRN1, SDHA, SDR39U1, SDR42E2, SEC14L6, SEC16B, SEC24A, SELP, SEMA3A, SEMG2, SEPTIN4, SERPINB4, SEZ6L2, SFN, SH3TC2, SHISA2, SIRPG, SLC12A3, SLC12A7, SLC1A7, SLC22A23, SLC24A2, SLC25A10, SLC25A27, SLC26A1, SLC35G6, SLC38A10, SLC40A1, SLC45A2, SLC45A4, SLC5A6, SLCO2A1, SLFN14, SLX4, SMARCAD1, SMC5, SMG1, SMR3A, SMYD4, SORBS1, SORCS2, SP100, SP140, SPATA31F1, SPDYE1, SPINK5, SPMIP4, SPRR2D, SPRYD4, SPTBN5, SSC4D, SSC5D, ST3GAL1, STEAP1B, STIL, STING1, STK10, STXBP2, SURF6, SVEP1, SYNE3, SYNM, SYT8, TAF1C, TAF2, TAP1, TAS1R2, TAS1R3, TAS2R38, TAS2R60, TBCD, TFEB, TGFBR3, TGM6, THEMIS2, THG1L, THSD7A, TICAM1, TIGD5, TIGD6, TJP3, TK1, TMEM131L, TMEM184A, TMEM255B, TMEM86B, TMPRSS11A, TMPRSS2, TMPRSS5, TMTC4, TNC, TNFRSF1B, TNFRSF6B, TNFSF8, TNN, TNPO1, TOGARAM2, TPSG1, TRANK1, TRIM66, TRPV5, TSC2, TSPAN10, TSPAN11, TSPOAP1, TTN, TTYH2, TUBA3E, UGT1A5, UGT2B17, UGT2B4, UMODL1, USP17L10, VIRMA, VN1R2, VRK3, VWA5B1, VWF, WASF2, WBP11, WDFY4, WDR27, WDR55, WDR81, WDR90, WNT9B, WRN, XIRP1, XYLB, ZAN, ZBP1, ZCCHC14, ZFP69B, ZFTRAF1, ZKSCAN2, ZMAT1, ZNF180, ZNF221, ZNF354B, ZNF516, ZNF577, ZNF598, ZNF615, ZNF680, ZNF729, ZNF749, ZNF750, ZZEF1
Column: NIHMS1587522-supplement-SuppTable8.xlsx-gnomAD_correct_NGG-Unnamed_2
Caption: (MNVs), a newly emerging category of sequence variants associated with disease9,10 (also see: https://www.biorxiv.org/content/10.1101/573378v1) (**Supplementary Table 8**)

Genes (570): AADACL3, ABCA12, ABCB7, ABCC11, ABHD15, ABHD16A, ACAN, ACSF3, ACSM2B, ACTR3C, ADAM21, ADAMTS7, ADCY3, ADGRA1, ADGRE1, ADGRF5, ADHFE1, AGMO, AHNAK2, AHSG, AIPL1, AIRE, AKAP13, AKAP3, ALDH1L1, ALPK1, ALX4, ANKS1B, APBA2, APLP1, APOBEC3F, APOBR, APOL1, APPL2, ARAP1, ARFGAP3, ARHGAP25, ARHGEF7, ARSG, ASMTL, ASPRV1, ASPSCR1, ASRGL1, ASTN2, ATP1B4, ATP4B, B4GALNT2, BAG3, BDP1, BFSP1, BRME1, BSN, BTN2A1, C10orf90, C11orf68, C1QTNF1, C1orf167, C22orf23, C7orf57, CABIN1, CACHD1, CACTIN, CALHM1, CAMKV, CARD11, CCDC110, CCDC183, CCDC71, CCDC88B, CCDC9, CCNJL, CCT5, CDCP1, CDH1, CDHR2, CEP55, CERS3, CHAT, CILK1, CIROZ, CLCNKB, CLEC18A, CLOCK, CNOT4, COG3, COG8, COL1A1, COL22A1, COL28A1, COL4A3, COL6A1, COL6A2, COLEC12, COPE, CPAMD8, CSF1R, CSPG4, CST3, CSTL1, CTAGE9, CTNNA2, CUBN, CUL7, CYP4F3, CYP4V2, DAPK1, DCAF6, DCHS1, DDX51, DENND1A, DENND2A, DENND6B, DHRS3, DIDO1, DLG5, DLK2, DMBT1, DNAAF5, DNAH3, DNASE2, DNHD1, DNMBP, DNMT1, DOCK6, DOCK9, DPPA4, DVL1, DZIP1L, E2F4, ECHDC3, EFCAB12, EFEMP2, EFHB, EGFLAM, ENPP7, EPHA3, EPS8L3, ERCC4, ESPL1, ESPNL, ESR1, EVC2, EVPL, FAAH2, FAM47B, FAM53A, FAT1, FAXC, FBN3, FBXO34, FBXO40, FBXW10B, FCN2, FHOD1, FLG, FLNB, FLNC, FOXD4L5, FRMD4B, FRMPD2, FRYL, FSD1, FSIP2, FTHL17, FUT5, GABRA5, GAK, GATA5, GATD3, GDF9, GDPGP1, GLT6D1, GLTPD2, GMPPB, GNPTAB, GOLGA3, GOLGA6C, GOLGA6D, GOLGA8M, GOLGA8O, GOLGB1, GPAA1, GPLD1, GPR157, GPRIN2, GRIN3A, GRIN3B, GRK4, GSTM5, HAL, HAUS3, HCN4, HERC2, HERC6, HIVEP3, HKDC1, HLA-C, HLA-DPA1, HLA-DRB5, HLTF, HPD, HRNR, HSD17B11, HSD3B7, HSPA4L, HSPG2, HYLS1, HYOU1, ICAM3, IGDCC4, IGSF10, IGSF3, IL12RB1, IL40, IL9R, INTS11, IQCH, IQCN, IQGAP3, IQSEC3, IRS1, ITGAE, ITPR2, IVL, KAT6B, KCNA5, KCNH6, KDF1, KDM2B, KIF18B, KIR2DL1, KLK14, KLRC1, KRT28, KRT32, KRT4, KRT83, KRTAP1-4, KRTAP10-1, KRTAP10-2, KRTAP10-3, KRTAP10-6, KRTAP5-10, KRTAP5-5, LAMA1, LAMB4, LAMC1, LGALS14, LILRA4, LILRB3, LMF2, LMX1B, LOC400499, LORICRIN, LRIT1, LRP2, LRRC15, LRRC18, LRRC32, LRRC74A, LRRC8E, LRRK2, LYAR, MAP3K6, MBD3L1, MBOAT7, MCAM, MCM7, MCUR1, MDN1, MEF2D, MELTF, MIA2, MIB2, MICA, MIPEP, MNT, MOB3A, MOCOS, MORC2, MPDZ, MPP2, MRGPRX1, MRGPRX3, MRGPRX4, MRO, MROH2B, MROH6, MTMR4, MTNAP1, MUC16, MUC17, MUC19, MUC2, MUC4, MUC5B, MX1, MYEOV, MYH3, MYLK, MYO18B, MYO1B, MYO1C, MYO9B, NACAD, NAGPA, NAT9, NCAPD2, NCEH1, NFRKB, NFXL1, NGB, NHLRC2, NIPA1, NOA1, NOC2L, NOS2, NOTCH3, NOTCH4, NPIPB15, NUTM2B, OBP2A, OR10G7, OR10H1, OR10H5, OR10Q1, OR11H6, OR13J1, OR2AG2, OR2T12, OR2T27, OR2T29, OR2T33, OR4E2, OR56A1, OR56A3, OR5K1, OR6B3, OR6N1, OR7A5, OVCH2, PABIR3, PADI4, PALLD, PALM2AKAP2, PARVB, PASK, PCBP4, PCDH15, PCDH18, PCDHA1, PCDHA11, PCDHA13, PCDHB5, PCK1, PCNT, PDGFRB, PER1, PER3, PERM1, PEX10, PFAS, PIEZO1, PIGQ, PIGZ, PIKFYVE, PITRM1, PLAU, PLCD1, PLEC, PLEKHA1, PLPP7, PLPPR3, PLXNA2, PLXNA4, PLXNB3, PLXND1, PPARGC1A, PPP1R26, PRAMEF10, PRAMEF25, PREX1, PRKCD, PRKCSH, PRR5, PRRT2, PSAPL1, PSG4, PSG8, PTCH1, PTPRF, PTPRK, PYCR1, PYGB, QRICH2, QSOX2, RAB35, RAB3IL1, RABGGTA, RAD9A, RAPH1, RARRES1, RECQL5, REG3G, RERG, RFC1, RHOD, RHPN1, RIPOR1, RNASEH2A, RNPEP, RPAP1, RPS10, RPS10-NUDT3, RPS6KA2, RPUSD4, RRP1, RSAD1, RUNDC1, RWDD3, RXFP4, SAMD11, SAXO2, SCN5A, SCRN1, SDHA, SDR39U1, SDR42E2, SEC14L6, SEC16B, SEC24A, SELP, SEMA3A, SEMG2, SERPINB4, SEZ6L2, SFN, SH3TC2, SHISA2, SIRPG, SLC12A3, SLC12A7, SLC1A7, SLC22A23, SLC24A2, SLC25A10, SLC25A27, SLC26A1, SLC35G6, SLC38A10, SLC40A1, SLC45A2, SLC45A4, SLC5A6, SLCO2A1, SLFN14, SLX4, SMARCAD1, SMC5, SMG1, SMR3A, SMYD4, SORBS1, SORCS2, SP100, SP140, SPATA31F1, SPDYE1, SPINK5, SPMIP4, SPRR2D, SPRYD4, SPTBN5, SSC4D, SSC5D, ST3GAL1, STEAP1B, STIL, STING1, STK10, STXBP2, SURF6, SVEP1, SYNE3, SYNM, SYT8, TAF1C, TAF2, TAP1, TAS1R2, TAS1R3, TAS2R38, TAS2R60, TBCD, TFEB, TGFBR3, TGM6, THEMIS2, THG1L, THSD7A, TICAM1, TIGD5, TIGD6, TJP3, TK1, TMEM131L, TMEM184A, TMEM255B, TMEM86B, TMPRSS11A, TMPRSS2, TMPRSS5, TMTC4, TNC, TNFRSF1B, TNFRSF6B, TNFSF8, TNN, TNPO1, TOGARAM2, TPSG1, TRANK1, TRIM66, TRPV5, TSC2, TSPAN10, TSPAN11, TSPOAP1, TTN, TTYH2, TUBA3E, UGT2B17, UGT2B4, UMODL1, USP17L10, VIRMA, VN1R2, VRK3, VWA5B1, VWF, WASF2, WBP11, WDFY4, WDR27, WDR55, WDR81, WDR90, WNT9B, WRN, XIRP1, XYLB, ZAN, ZBP1, ZCCHC14, ZFP69B, ZFTRAF1, ZKSCAN2, ZMAT1, ZNF180, ZNF221, ZNF354B, ZNF516, ZNF577, ZNF598, ZNF615, ZNF680, ZNF729, ZNF749, ZNF750, ZZEF1
Column: NIHMS1587522-supplement-SuppTable8.xlsx-gnomAD_correct_NGG-Unnamed_3
Caption: (MNVs), a newly emerging category of sequence variants associated with disease9,10 (also see: https://www.biorxiv.org/content/10.1101/573378v1) (**Supplementary Table 8**)

Genes (553): AARS2, ABCA12, ABCA2, ABCA3, ABCA4, ABCB11, ABCB7, ABCC2, ABHD15, ACCSL, ACSS1, ADAM21, ADAM8, ADAMTS14, ADAMTS7, ADCK1, ADCY3, ADCY9, ADGRF4, ADHFE1, ADPGK, AHNAK2, AIPL1, AKAP13, AKAP3, AKR7A3, ALPK2, ANKRD18A, ANKRD50, AP3D1, APOB, APOBEC3F, APOBR, APPL2, ARHGAP25, ARHGAP8, ARHGEF10L, ARHGEF28, ASMTL, ASTL, ASTN1, ASTN2, ASXL1, ATG4D, ATG7, ATOSA, ATP1B4, B3GALT5, BMP5, BRME1, BSN, C10orf90, C1QTNF1, C1orf94, C22orf23, C22orf31, C7orf57, CABIN1, CACTIN, CAMKV, CAMTA2, CAPN12, CARD11, CBLB, CCDC27, CCNE2, CCT5, CD302, CD86, CDAN1, CDK11A, CEP192, CFAP69, CHPF, CIB4, CIROZ, CLMN, CNR2, CNST, COG8, COL16A1, COL22A1, COL6A1, COL6A3, COMMD8, COPE, COQ8B, CRTC3, CSF2RA, CSGALNACT1, CST3, CSTL1, CTAGE1, CTAGE9, CTNNA2, CUBN, CYB5R2, CYP2A7, CYP2C19, CYP4F3, DAPK1, DCAF6, DENND1A, DGKI, DMRT3, DNAAF1, DNAAF5, DNAH17, DNAH5, DNAH8, DNAJB13, DNASE2, DNHD1, DNMBP, DNMT1, DRC1, DSPP, EDEM3, EFCAB12, EFCAB7, EGFLAM, ENC1, ENO3, EPHA3, EPN2, ESPNL, ESR1, ETAA1, EVC2, EXOSC5, F2RL1, FAIM, FANCA, FAXC, FBXL13, FBXO34, FBXO47, FBXW10B, FCGBP, FCGR2C, FECH, FLG, FSD1, GALC, GAS2L3, GCKR, GFM1, GFRAL, GLTPD2, GLYATL3, GMEB2, GMPPB, GNL1, GOLGA3, GOLGA6C, GOLGA6D, GOLGA6L1, GOLGA6L2, GOLGA8M, GOLGA8O, GOLGB1, GPC6, GPLD1, GPR42, GPRIN2, GRK4, GSG1L, GSTM5, HAUS3, HELZ2, HEPH, HEXB, HKDC1, HLA-B, HLA-C, HLA-DQB1, HLA-DRB5, HLTF, HRNR, HSD17B11, HSP90AA1, HSPA1L, HYLS1, ICAM3, ID3, IFNA14, IGSF10, IGSF3, IL12RB1, IL23R, INTS11, IQCH, IQGAP3, IQSEC3, IRF1, IRS1, ITPR2, ITSN1, IVL, KANK4, KAT6B, KBTBD8, KCNA5, KCNJ13, KCNJ6, KCTD8, KIAA0586, KIAA0753, KIAA1549, KIAA1755, KIF18B, KLHL40, KLK14, KRT28, KRT32, KRT83, KRTAP10-1, KRTAP10-3, KRTAP4-1, LAMA1, LAMA3, LAMA5, LAMC1, LDHAL6B, LGALS14, LGR5, LILRB2, LILRB3, LMO7, LMX1B, LOC102724197, LPCAT2, LRIT1, LRP1B, LRP2, LRRC15, LRRC32, LRRC63, LRRC8E, LRRK2, LTBP1, LY75, LY75-CD302, LYPD2, LYZL6, MAGEC1, MAGEC3, MBD3L1, MCAM, MCM7, MCUR1, MEGF11, MIA2, MICA, MIDEAS, MIPEP, MLC1, MOB3C, MOCOS, MORC1, MPDZ, MPP2, MRGPRX1, MRGPRX3, MROH2B, MROH6, MT1G, MT4, MTF2, MTMR4, MUC12, MUC16, MUC17, MUC2, MUC22, MUC4, MUC5B, MUC6, MYBBP1A, MYL10, MYO18B, MYO1G, MYO5A, NAALADL2, NAGPA, NAMPT, NARF, NBN, NBPF14, NCAPD2, NFXL1, NGB, NHLRC2, NID2, NLRP4, NOA1, NOC2L, NODAL, NOP56, NOS2, NOTCH3, NOTCH4, NPAP1, NPC1, NPIPB15, NT5C3B, NUDT5, NUP205, OBP2A, OBSL1, OR13C5, OR13J1, OR2T12, OR2T29, OR2T33, OR51B2, OR51F1, OR56A1, OR5AK2, OR5D14, OR5L2, OR6N1, OR7G2, OR8B3, OR8S1, OSBP2, P2RY13, PABIR3, PADI4, PALLD, PALM2AKAP2, PANK4, PARVB, PASK, PAX5, PCDH15, PCDHA1, PCDHA11, PCDHA13, PCDHA3, PCDHB10, PCDHB3, PCDHGA11, PCK1, PCNT, PDE10A, PDGFRB, PER3, PERM1, PFAS, PIDD1, PIEZO1, PIEZO2, PIGO, PIKFYVE, PJA2, PLA2G2C, PLA2G4F, PLB1, PLCB1, PLCL1, PLEKHA1, PLEKHG6, PLG, PLIN4, PLPPR3, PLRG1, PODN, PODXL, POLE, POPDC2, POTEB2, POTEF, POTEJ, PPARGC1A, PPIL6, PRAMEF10, PRAMEF13, PRAMEF26, PRDM16, PREX1, PRKCSH, PRR5-ARHGAP8, PRRC2A, PRRC2B, PRRT2, PRUNE2, PSG4, PSG8, PSMG1, PYGB, QRICH2, QSER1, RAB35, RAD9A, RBM23, RDH8, REG3A, RFC1, RGS16, RHOD, RHPN1, RNF113B, RP1L1, RPS6KA2, RPUSD4, SAAL1, SAMD11, SAXO2, SDHA, SDR42E2, SEC14L6, SEPTIN4, SERPINA6, SERPINB3, SFTPA1, SH2B3, SH3BP4, SH3PXD2B, SHOC1, SI, SIGLEC11, SIGLEC9, SIRPA, SIRPG, SLC13A1, SLC1A7, SLC22A16, SLC22A23, SLC25A27, SLC35G6, SLC38A12, SLC45A4, SLFN14, SMARCAD1, SMC5, SMG6, SMPD4, SMR3A, SMYD4, SPAG1, SPDYE1, SPHK2, SPINK5, SPTBN2, SRRM5, SSX2IP, STAB1, STEAP1B, STRIP2, SUPT16H, SVOPL, SYNE2, SYNE3, SYNJ2, SYNM, SYT8, TACC2, TAF2, TAF3, TAPBP, TARBP1, TAS2R10, TAS2R20, TAS2R38, TAS2R43, TAS2R60, TBC1D13, TBC1D8, TBCD, TBCK, TCP11, TENM3, TGFBR3, THG1L, TJP3, TK1, TMCC3, TMEM200A, TMEM233, TMEM255B, TMEM260, TMEM270, TMPRSS5, TNC, TNFRSF1B, TNFSF8, TNN, TNPO1, TOGARAM2, TOPAZ1, TRANK1, TRIM66, TRPV5, TSC2, TSHZ2, TTC12, TTN, TTYH2, TUBGCP2, TYW2, UGT1A5, UGT2B28, UGT2B4, ULBP1, ULK2, UQCRFS1, USH1C, USP17L10, USP26, UTP6, UTS2, VIRMA, VWA5B1, WASF2, WBP11, WDR25, WDR46, WDR55, WDR81, WDR88, WDR90, WRN, WT1, XIRP1, XRCC1, XYLB, ZAN, ZC3H11D, ZCCHC14, ZFC3H1, ZMAT1, ZNF155, ZNF212, ZNF235, ZNF292, ZNF331, ZNF420, ZNF468, ZNF479, ZNF516, ZNF558, ZNF562, ZNF568, ZNF577, ZNF615, ZNF667, ZNF70, ZNF749, ZNF75A, ZNF790, ZNRF4, ZSCAN5C
Column: NIHMS1587522-supplement-SuppTable8.xlsx-gnomAD_correct_NGA-Unnamed_2
Caption: (MNVs), a newly emerging category of sequence variants associated with disease9,10 (also see: https://www.biorxiv.org/content/10.1101/573378v1) (**Supplementary Table 8**)

Genes (539): AARS2, ABCA12, ABCA2, ABCA3, ABCA4, ABCB11, ABCB7, ABCC2, ABHD15, ACCSL, ACSS1, ADAM21, ADAM8, ADAMTS14, ADAMTS7, ADCK1, ADCY3, ADCY9, ADGRF4, ADHFE1, ADPGK, AHNAK2, AIPL1, AKAP13, AKAP3, AKR7A3, ALPK2, ANKRD18A, ANKRD50, AP3D1, APOB, APOBEC3F, APOBR, APPL2, ARHGAP25, ARHGAP8, ARHGEF10L, ARHGEF28, ASMTL, ASTL, ASTN1, ASTN2, ASXL1, ATG4D, ATG7, ATOSA, ATP1B4, B3GALT5, BMP5, BRME1, BSN, C10orf90, C1QTNF1, C1orf94, C22orf23, C22orf31, C7orf57, CABIN1, CACTIN, CAMKV, CAMTA2, CAPN12, CARD11, CBLB, CCDC27, CCNE2, CCT5, CD302, CD86, CDAN1, CDK11A, CEP131, CEP192, CFAP69, CHPF, CIB4, CIROZ, CLMN, CNR2, CNST, COG8, COL16A1, COL22A1, COL6A1, COL6A3, COMMD8, COPE, COQ8B, CRTC3, CSF2RA, CSGALNACT1, CST3, CSTL1, CTAGE1, CTAGE9, CTNNA2, CUBN, CYB5R2, CYP2A7, CYP2C19, CYP4F3, DAPK1, DCAF6, DENND1A, DGKI, DMRT3, DNAAF1, DNAAF5, DNAH17, DNAH5, DNAH8, DNAJB13, DNASE2, DNHD1, DNMBP, DNMT1, DRC1, DSPP, EDEM3, EFCAB12, EFCAB7, EGFLAM, ENC1, ENO3, EPHA3, EPN2, ESPNL, ESR1, ETAA1, EVC2, EXOSC5, F2RL1, FAIM, FANCA, FAXC, FBXL13, FBXO34, FBXO47, FBXW10B, FECH, FLG, FSD1, GALC, GAS2L3, GCKR, GFM1, GFRAL, GLTPD2, GLYATL3, GMEB2, GMPPB, GNL1, GOLGA3, GOLGA6C, GOLGA6D, GOLGA6L2, GOLGA8M, GOLGA8O, GOLGB1, GPC6, GPLD1, GPR42, GPRIN2, GRK4, GSG1L, GSTM5, HAUS3, HELZ2, HEPH, HEXB, HKDC1, HLA-B, HLA-C, HLA-DQB1, HLA-DRB5, HLTF, HRNR, HSD17B11, HSP90AA1, HSPA1L, HYLS1, ICAM3, ID3, IFNA14, IGSF10, IGSF3, IL12RB1, IL23R, INTS11, IQCH, IQGAP3, IQSEC3, IRF1, IRS1, ITPR2, ITSN1, IVL, KANK4, KAT6B, KBTBD8, KCNA5, KCNJ13, KCNJ6, KCTD8, KIAA0586, KIAA0753, KIAA1549, KIAA1755, KIF18B, KLHL40, KLK14, KRT28, KRT32, KRT83, KRTAP10-1, KRTAP10-3, KRTAP4-1, LAMA1, LAMA3, LAMA5, LAMC1, LDHAL6B, LGALS14, LGR5, LILRB2, LILRB3, LMO7, LMX1B, LOC400499, LPCAT2, LRIT1, LRP1B, LRP2, LRRC15, LRRC32, LRRC63, LRRC8E, LRRK2, LTBP1, LY75, LY75-CD302, LYPD2, MAGEC1, MAGEC3, MBD3L1, MCAM, MCM7, MCUR1, MEGF11, MICA, MIDEAS, MIPEP, MLC1, MOB3C, MOCOS, MORC1, MPDZ, MPP2, MRGPRX1, MRGPRX3, MROH2B, MROH6, MT1G, MT4, MTF2, MTMR4, MUC12, MUC16, MUC17, MUC2, MUC22, MUC4, MUC5B, MUC6, MYBBP1A, MYL10, MYO18B, MYO1G, MYO5A, NAALADL2, NAGPA, NAMPT, NARF, NBN, NCAPD2, NFXL1, NGB, NHLRC2, NID2, NLRP4, NOA1, NOC2L, NODAL, NOP56, NOS2, NOTCH3, NOTCH4, NPAP1, NPC1, NPIPB15, NT5C3B, NUDT5, NUP205, OBP2A, OBSL1, OR13J1, OR2T12, OR2T29, OR2T33, OR56A1, OR5AK2, OR5D14, OR5L2, OR6N1, OR7G2, OSBP2, P2RY13, PABIR3, PADI4, PALLD, PALM2AKAP2, PANK4, PARVB, PASK, PAX5, PCDH15, PCDHA1, PCDHA11, PCDHA13, PCDHA3, PCDHB10, PCDHB3, PCDHGA11, PCK1, PCNT, PDE10A, PDGFRB, PER3, PERM1, PFAS, PIDD1, PIEZO1, PIEZO2, PIGO, PIKFYVE, PJA2, PLA2G2C, PLA2G4F, PLB1, PLCB1, PLCL1, PLEKHA1, PLEKHG6, PLG, PLIN4, PLPPR3, PLRG1, PODN, PODXL, POLE, POPDC2, POTEB2, POTEF, POTEJ, PPARGC1A, PPIL6, PRAMEF10, PRAMEF25, PRDM16, PREX1, PRKCSH, PRR5-ARHGAP8, PRRC2A, PRRT2, PRUNE2, PSG4, PSG8, PSMG1, PYGB, QRICH2, QSER1, RAB35, RAD9A, RBM23, RDH8, REG3A, RFC1, RGS16, RHOD, RHPN1, RNF113B, RP1L1, RPS6KA2, RPUSD4, SAAL1, SAMD11, SAXO2, SDHA, SDR42E2, SEC14L6, SERPINA6, SERPINB3, SFTPA1, SH2B3, SH3BP4, SH3PXD2B, SHOC1, SI, SIGLEC11, SIGLEC9, SIRPA, SIRPG, SLC13A1, SLC1A7, SLC22A16, SLC22A23, SLC25A27, SLC35G6, SLC38A12, SLC45A4, SLFN14, SMARCAD1, SMC5, SMG6, SMPD4, SMR3A, SMYD4, SPAG1, SPDYE1, SPHK2, SPINK5, SPTBN2, SRRM5, SSX2IP, STAB1, STEAP1B, STRIP2, SUPT16H, SVOPL, SYNE2, SYNE3, SYNJ2, SYNM, SYT8, TACC2, TAF2, TAF3, TAPBP, TARBP1, TAS2R10, TAS2R20, TAS2R38, TAS2R43, TAS2R60, TBC1D13, TBC1D8, TBCD, TBCK, TCP11, TENM3, TGFBR3, THG1L, TJP3, TK1, TMCC3, TMEM200A, TMEM233, TMEM255B, TMEM260, TMEM270, TMPRSS5, TNC, TNFRSF1B, TNFSF8, TNN, TNPO1, TOGARAM2, TOPAZ1, TRANK1, TRIM66, TRPV5, TSC2, TSHZ2, TTC12, TTN, TTYH2, TUBGCP2, TYW2, UGT2B28, UGT2B4, ULBP1, ULK2, UQCRFS1, USH1C, USP17L10, USP26, UTP6, UTS2, VIRMA, VWA5B1, WASF2, WBP11, WDR25, WDR46, WDR55, WDR81, WDR88, WDR90, WRN, WT1, XIRP1, XRCC1, XYLB, ZAN, ZC3H11D, ZCCHC14, ZFC3H1, ZMAT1, ZNF155, ZNF212, ZNF235, ZNF292, ZNF331, ZNF420, ZNF468, ZNF479, ZNF516, ZNF558, ZNF562, ZNF568, ZNF577, ZNF615, ZNF667, ZNF70, ZNF749, ZNF75A, ZNF790, ZNRF4, ZSCAN5C
Column: NIHMS1587522-supplement-SuppTable8.xlsx-gnomAD_correct_NGA-Unnamed_3
Caption: (MNVs), a newly emerging category of sequence variants associated with disease9,10 (also see: https://www.biorxiv.org/content/10.1101/573378v1) (**Supplementary Table 8**)

Paper: PMC7723518 (part 2 of 3)
